Paper: PMC8479195
Gene lists read by software from the paper's tables and supplementary files (Rummagene). Names were converted to human gene symbols, whatever the organism studied; row order is not kept.

Column: DataSheet1.XLSX-Table_S4-Symbol
Caption: Click here for additional data file
Genes (719): RAB7A, APPBP2, CCT8, TRNP1, LZTS1, MSRB2, INA, RIPK3, ZNF529, JMJD1C, MYH14, FMO1, CCDC15, DTWD1, CLYBL, ZMAT3, ATP5F1E, MTARC1, ATP6V0D1, PAGR1, ARHGAP4, SAC3D1, RAB10, SCAMP3, SMC4, NICOL1, MKKS, HOMER2, SKP2, CEP85, MCOLN3, KDR, CACNB3, YWHAQ, NXPH4, BIVM, CTDNEP1, PNRC2, UBE2K, PSAT1, DOLPP1, TTLL12, TSKU, TCHP, ABL1, PRKD3, PIAS3, TMEM87B, RNF13, ELK1, DPF2, OSBPL5, STAMBP, CHCHD6, ZNF792, METTL5, PLD3, SMIM14, ANAPC4, CSNK2B, COXFA4, DORIP1, GNAI2, SCAMP5, EXOC4, UBAP2L, RDX, EXOSC3, RNF126, COX7C, C1orf54, FKRP, MAPK9, PRKX, DCT, HDDC2, TCEAL2, NOP10, FTL, SLC35F6, ALDH3A1, PIGH, STYX, BBS7, RNASE7, SETDB2, MYL12B, UTP14A, TOR1A, HDDC3, CYBC1, LAMB4, PLP2, ERLIN1, VPS29, BCL9, ATP9A, ARMCX1, ISG20L2, EDRF1, ARL6IP6, GPR143, BCAN, EXOSC10, NFIL3, PMEL, RPL19, MKI67, MELK, JUND, TXN, PHACTR1, RWDD2A, CARD10, PRMT7, ART1, FAM168B, DGLUCY, CPT1C, TAGLN, TMLHE, LPAR6, FBXO6, FAM222B, EEIG1, PTPN21, SUCLG1, AMT, NICN1, SSH3, RPL38, VPS28, FEZ1, H2AZ1, PEX11B, INTS7, SULT2B1, ZNF282, SPDYA, C3orf70, SLC26A9, MEIS2, DMD, RBM42, MC1R, PPHLN1, REC8, RARB, PUM3, GRTP1, MED7, CDK1, RPS6KA2, TUBG1, CARS1, MSRB1, CDCA4, PBK, TCP10L, KCNK4, RBM17, ANAPC11, P2RY13, SKAP1, ECT2, SF3B3, H2BC5, TMEM91, NDUFS7, NEIL2, DDX55, UBAC1, CXADR, MEIS1, SCRN1, AMZ2, MFSD12, TNFRSF10A, IL34, DEDD, CMPK1, PSMD2, IL36G, ZNF581, RNF144A, LRCH3, BCL2A1, AKR7A2, SERAC1, UBE2Z, LRRC47, TMBIM4, STX19, IL33, FMO5, ATP5F1D, HLA-DPB1, SYNGR1, MRPL46, ACSS2, ATP11B, RPL36AL, RASSF5, SPRYD3, VAMP2, RPL23A, SLC25A1, EFNA4, SDF4, PHLDA3, CHMP6, AP3M2, NACA, LZTFL1, GAS7, MARCO, ATP6V0E2, FKTN, FBXO31, TIGD5, PIGF, NIN, BCKDHA, TTL, RHOG, OCA2, RGS12, TMTC1, ZNF786, DIO2, CTSD, MBD6, SORBS3, GNAI3, HOXC6, LTBP3, GRWD1, CAMSAP2, MYO1C, ATG101, GART, ZFAND2A, NSMCE4A, ARSB, MOB4, CHD1, ZNF597, TPP1, VPS52, TNFRSF14, POLE2, RAPGEFL1, PLAG1, GPC4, CTDSP1, STN1, PCM1, KLHL24, UCN2, SLC6A15, METTL13, IPO11, MNT, COX17, CEACAM6, EIF3J, NONO, CAPN1, RELL2, NDUFB6, SRP14, IGSF11, AGPAT2, MAD2L1, FGF2, ATPAF2, MT1G, GPBAR1, MALT1, MLPH, MRPL35, GPX4, GCAT, HOXA2, FOXO3, SH3D19, CIRBP, TFAM, GTPBP3, CPSF4, LPCAT3, PRNP, DHRS12, BOLA3, UBA6, NUP37, SH3BGRL3, MFAP1, LYRM4, EPM2AIP1, BMAL1, EHD2, CCND2, PTP4A1, EIF3B, GLRX3, ADGRG1, MAP1LC3B, ATP5MC3, RFESD, OXA1L, CARM1, PTGES, ENO2, RASAL2, LRRC15, DHRS3, LACC1, PPME1, CKAP2L, ZNF579, DBI, LDAF1, P4HTM, COMMD3, KCNK1, TNIP1, KLHL9, MTCP1, ZNF396, PARM1, TRPV6, LARP1B, BAP1, VPS37B, POGLUT1, DAPK2, DIPK1C, PCGF2, SNX2, BRF2, GPAT3, FZD6, GALNT6, TMEM126B, CORO2A, HCFC1R1, SLC25A39, TLE3, CSPP1, TRIP6, YOD1, INPP5K, QPCT, VPS26B, DENND2D, RPF1, UBA52, UPF3B, FGGY, PRDX2, SARNP, VDAC3, NSD1, MYL6, MRPS18A, MYO18A, PLOD1, RNF39, SNRPG, MAPT, CDK5RAP2, NUCLEOLIN, ZDHHC5, PAQR7, ARLN, RNF141, MAD2L2, ATP6V1D, HMGA1, ZBTB9, TIMM8A, RRN3, RPAIN, ZBTB16, BRD7, SF3B6, RNMT, DDX50, STX5, UBE2N, ANKDD1A, MTARC2, GNPDA2, PAK6, NIPBL, SYF2, REPIN1, TINCR, DLL1, STK3, NOP9, C18orf21, BZW2, PAK1, EXOSC1, ARHGEF17, EBAG9, MVP, PI4KB, TBC1D16, HSP90B1, RPAP3, CRISPLD2, RPS27A, SCAMP1, SMPD2, ZFP3, SETMAR, ZDHHC3, RANBP3, SIL1, SND1, HERC6, PLPP2, UBE2C, GRHPR, TRAPPC1, DHDDS, PALM, RAB1B, GGCT, VEZF1, SLIRP, FN3KRP, TYSND1, SNX14, IRAK2, SLBP, PSTK, SLC36A1, RC3H2, TRIT1, RPS27L, BHLHE41, PLAUR, WDR41, UBA1, METTL26, SUPT3H, SERPINB3, ANO6, ZNF480, MRPL32, SEPTIN4, VIPAS39, CYP2R1, VPS35L, IL19, PPP6R1, MAPK3, LSM1, ARMCX6, C1orf198, HP1BP3, TBC1D4, VMA21, DUT, PEX2, HECTD3, GRINA, AGL, UQCC2, DOCK1, TCP11L1, C2, PAFAH1B1, KCNS1, RPS15A, SIDT2, USP5, SLC35H1, SNAPC3, GARNL3, FAM110A, CUTA, CHD4, GPS1, GCM1, POLE, KLHL42, MOCS3, ADPRS, ESYT1, GTF2A2, ZCCHC24, LHPP, ITGB5, RPL11, DAPL1, LDOC1, LSAMP, IFITM2, TSEN34, GLB1L, SHC4, GTPBP2, CHPT1, TRIP13, TMEM203, RPS6, GPHN, CSK, MAP3K7CL, SLC47A2, ZMYND19, ZNF614, TMEM254, KAT6B, ZNF524, TBCA, CENPM, RPL31, SEMA3C, ORAI1, LY6D, IL13RA1, DCAF6, DLG3, TRIAP1, HIP1R, PSME3, ERBB4, LARP7, CSNK1E, PTPN2, EFHC2, DESI2, RPA3, CYB561A3, NDRG2, KRT77, RXRG, KIDINS220, SERP1, DCXR, DNMT1, PRKCZ, NIP7, SLC25A51, GALM, PSMD9, SPATS2L, LONP1, RABGEF1, TFAP4, USP13, TGFBI, CD207, ADGRE2, RPL27, ZNF785, TIMM22, H2BC11, RSRC2, CLDN8, CIMAP1B, PRPF8, RHOT1, P2RY2, MRPS11, NIFK, EXOSC4, LHX6, MED6, RPS9, TAF1, MAST2, MTRFR, USF2, TBC1D2B, MCOLN2, ZNF213, GTF3C3, LHFPL1, CGN, UBE2F, L1CAM, REXO2, ZNF662, HS1BP3, RNF220, CAMLG, S1PR5, SLC48A1, DNAJB2, NEDD9, PLEC, ZDHHC15, CKMT2, C5, MAPK11, CENPN, INPP5D, RCE1, RAB40C, MORN4, TROAP, GRN, ZBTB5, PLK4, ATP1B2, APOM, LTV1, MAST1, AGGF1, STX7, PTPN4, PLXNA3, ZBTB4, PTPRCAP, SLC2A5, PTPRK, ITGAE, ZNF471, PPP1R13L, TFB1M, PGAP3, PKHD1, TMEM160, PMM1, TCTN3, CNPY2, SDHD, CCDC120, CRYM, RWDD1, TFDP1, COX16, TRMT61B, FNBP1, CDH13, WDR12, NR2F6, PRRC2A, PRKCSH, SUPT5H, IFIH1, ZBTB24, COL17A1, DMTN, HDLBP, DKK1, CEP76, MFSD11, ATF6, ZWILCH, KIF22, CDCA7, WNT2B, MPRIP, SCARB2, C21orf91, ELP3, TRDMT1, CPSF3, NAA80, LYAR, PLAAT4, TRAPPC10, TRA2A, UBE2D3, FANCB, ARSG, THOC1, DNAL1, NAALADL2, METTL25B, MANBAL, SYNC, KIAA2013, RAC1, ZFP36L2, SPATA18, PTAFR, LASP1, BTD, SLC66A1, DNAJC8, FOXO4, DIXDC1, GPC6, ARMC9, MYPOP, TOMM22, ENY2, CENPB, AKTIP, TRIM29, CPA4, GPR87, WFS1, THRAP3, SAMD4B, COA1, RUSF1, CDIPT, PCDHB6, ALCAM, CCN3, CAPN3, UTP6, TRIM28, FBXO38, ZNF33B, CALCOCO1, TOR1B, RAB6A, TNFRSF1A

Column: DataSheet1.XLSX-Table_S6-Protein_name
Caption: Click here for additional data file
Genes (465): CHMP6, VDAC3, THRAP3, PTP4A1, ZNF480, NDUFS7, EIF3B, RPL27, MKKS, PI4KB, ARHGAP4, LHPP, WDR12, SMC4, COX17, CEP76, ZNF792, CARM1, COL17A1, CDK1, RRN3, COMMD3, RPS27A, FTL, METTL13, JUND, ENY2, SCAMP1, FKRP, RAB7A, TFB1M, EXOSC4, COXFA4, TOR1B, AKTIP, PEX2, GTF2A2, PAK6, UBE2C, RPA3, CENPM, SLBP, TTLL12, DLL1, CXADR, CDIPT, RPS6KA2, AGPAT2, TRIM28, LARP7, UBAC1, PRKCSH, TNIP1, STN1, TSEN34, FZD6, MRPL35, CENPN, CDK5RAP2, DNAJC8, GPS1, TMEM160, L1CAM, MYO18A, TRAPPC10, EXOSC1, PIAS3, LPCAT3, DMD, SERPINB3, PAK1, RPS27L, GPC6, UBE2K, TRIM29, CCDC120, PAFAH1B1, MELK, YOD1, POLE2, SKP2, CACNB3, ATP5F1E, GRWD1, RPL31, HSP90B1, RPS9, COA1, ATP9A, MAD2L1, ANAPC11, VPS37B, YWHAQ, ERBB4, ZNF471, ZNF33B, SCAMP3, H2BC5, ISG20L2, QPCT, S1PR5, SEMA3C, SNX2, BBS7, TFAP4, PPME1, SNRPG, PTAFR, DOLPP1, TBCA, STX5, DUT, H2AZ1, CCND2, ABL1, CHD1, NEDD9, RIPK3, LONP1, RAB6A, ANO6, CSNK2B, ITGB5, PLAUR, DNMT1, POLE, CARS1, SMPD2, H2BC11, FBXO6, SF3B3, PTPN4, UTP14A, DCT, USP13, RBM17, VMA21, DEDD, RNF220, RPL11, NACA, VPS28, IPO11, EFHC2, NR2F6, KDR, SND1, TAGLN, PSMD9, TNFRSF10A, BZW2, KLHL42, PBK, ESYT1, UBE2D3, RXRG, HERC6, PTPRK, ZBTB24, FOXO3, ZNF785, FBXO31, EPM2AIP1, TYSND1, UBA1, SPATS2L, RC3H2, ATP5F1D, SORBS3, PNRC2, RASAL2, HOMER2, DIXDC1, LSAMP, CSK, THOC1, TCHP, EEIG1, ZNF597, NUP37, TPP1, SH3D19, ENO2, MYH14, SLIRP, SCRN1, TNFRSF14, CAMSAP2, NOP9, FOXO4, EIF3J, NOP10, PSAT1, LASP1, ZNF529, UBE2F, SDF4, DOCK1, RPL36AL, P2RY2, INPP5D, USF2, MAPK11, PPP1R13L, ZBTB9, RPS15A, RAB10, SPDYA, GPR143, SF3B6, UBE2Z, SLC36A1, CPSF4, MEIS2, MBD6, MPRIP, ATF6, GART, LPAR6, MYL6, HOXC6, ZNF614, UBA6, BCL9, TMBIM4, OSBPL5, PLEC, NIN, LZTFL1, PHLDA3, RAB1B, DBI, TNFRSF1A, CAPN1, MORN4, RABGEF1, PLD3, MAST1, GNAI3, DLG3, CDCA4, HOXA2, TAF1, FAM110A, MTARC2, MC1R, HMGA1, ALDH3A1, TMEM126B, NONO, STX7, CTSD, PRRC2A, LYAR, SUCLG1, MYO1C, CLYBL, SUPT3H, VPS52, INPP5K, SIL1, EXOSC3, VAMP2, ZNF282, LRRC47, RDX, ZNF396, BHLHE41, REC8, RPS6, CDCA7, SCARB2, ZNF786, AMT, P2RY13, MTARC1, PCM1, SUPT5H, USP5, DPF2, VPS29, TBC1D4, ECT2, ARSB, CGN, MRPL46, LZTS1, TFAM, TCTN3, MAST2, STK3, CCN3, RPL38, ZBTB16, LSM1, PRMT7, BCAN, ACSS2, DNAJB2, FNBP1, HP1BP3, TXN, CAMLG, RASSF5, PKHD1, MYL12B, PRKCZ, ARHGEF17, CHCHD6, TBC1D2B, CAPN3, SYF2, PSME3, RAC1, MAPK9, MFAP1, GCAT, TIMM8A, RHOG, ARSG, PRKD3, PCGF2, TLE3, CIRBP, MED6, C5, UPF3B, C18orf21, ATP6V0D1, KIDINS220, ATP6V0E2, MRPL32, GPC4, RARB, CEP85, PLK4, RPF1, HDDC3, MAD2L2, ZWILCH, GTF3C3, SARNP, NUCLEOLIN, EXOSC10, TIMM22, PSMD2, FGF2, TRIP6, PMM1, IFIH1, RNF144A, CARD10, MAP3K7CL, RGS12, PUM3, MOB4, AGL, GTPBP3, SDHD, HECTD3, TOR1A, HDLBP, SLC25A1, CCT8, PRNP, GRHPR, CORO2A, RHOT1, CPSF3, APPBP2, TOMM22, RNF126, MED7, OXA1L, NIFK, TRAPPC1, PLXNA3, SKAP1, MLPH, FANCB, ELK1, GNAI2, SLC2A5, RANBP3, MKI67, PRDX2, HLA-DPB1, TRIP13, ZDHHC5, MAPT, LDOC1, ERLIN1, ANAPC4, C2, NIP7, PMEL, TFDP1, STAMBP, MALT1, RNMT, MEIS1, RPL19, CKAP2L, UTP6, BRF2, ATP6V1D, POGLUT1, EXOC4, MSRB2, ZNF662, MRPS18A, RAB40C, DCAF6, INTS7, BMAL1, WFS1, MAP1LC3B, CSPP1, KIF22, TUBG1, TRDMT1, SAMD4B, ALCAM, RNF13, KRT77, UBA52, VPS26B, PRPF8, PTPN2, UBAP2L, RBM42, CHPT1, MSRB1, CHD4, RPL23A, KLHL9, HIP1R, WNT2B, LTV1, COX7C, BAP1, SNAPC3, TRA2A, ZNF579, BRD7, CENPB, SRP14, PLOD1, ZNF213, FEZ1, RSRC2, LTBP3, NFIL3, MRPS11, NIPBL, IRAK2, FKTN, GRN, AGGF1, NDUFB6, CSNK1E, GLRX3, UBE2N, MAPK3, DDX55

Column: DataSheet1.XLSX-Table_S7-Protein_name
Caption: Click here for additional data file
Genes (160): CTSD, JUND, STX5, GART, PLK4, RAB10, TRDMT1, TIMM22, SNAPC3, SKP2, CCT8, MAPK11, PRKCSH, CHD4, PSMD2, TAF1, THOC1, P2RY2, MED7, EFHC2, UBA52, RPS9, TUBG1, SNRPG, GPS1, CDK5RAP2, MAPK3, NDUFB6, PRKCZ, CENPN, RAC1, FBXO6, NDUFS7, LYAR, USP13, TOMM22, CSNK1E, TBC1D4, PCM1, AKTIP, PAFAH1B1, NIFK, L1CAM, CAMLG, CDK1, MEIS1, BHLHE41, EXOSC3, PLXNA3, USF2, MAST1, SLBP, DLL1, IPO11, UPF3B, H2AZ1, LASP1, COX17, TFAP4, MALT1, PHLDA3, RIPK3, FZD6, GNAI3, RHOG, SCAMP3, C5, FTL, RPS6, TFAM, COMMD3, SF3B3, UBE2C, SARNP, UBA1, RASSF5, RHOT1, DLG3, MAP1LC3B, NOP9, TRA2A, GPC4, SMC4, MYO1C, LDOC1, UBAP2L, TCTN3, DEDD, PI4KB, RPS27A, TRIM28, MED6, UBE2K, ARSB, TNFRSF1A, MAD2L1, HDLBP, MOB4, SF3B6, TRIP6, VAMP2, GTF2A2, ZBTB24, PTAFR, PRNP, SKAP1, TXN, MAD2L2, SUPT3H, THRAP3, BAP1, UTP14A, ATP6V0D1, COXFA4, P2RY13, ECT2, STN1, VPS37B, UBE2D3, CAPN1, FGF2, ITGB5, TLE3, BBS7, PAK1, KDR, SCARB2, VPS52, TTLL12, GRN, NUCLEOLIN, CSK, RANBP3, RNF126, ABL1, GNAI2, TRIP13, PLAUR, YWHAQ, UBE2N, PLEC, SNX2, CSNK2B, INPP5D, COL17A1, MAPK9, SCAMP1, TNIP1, PBK, RAB6A, BRF2, AGPAT2, RPA3, RPL38, CPSF4, BCL9, ATP6V1D, FOXO3, PRPF8, SUPT5H

Column: fphar-12-754175.nxml--Protein_name
Caption: S9. 26 proteins were obtained by taking the intersection of DEPs for each group (**Table 1**)  The levels of 26 proteins at different time48 vs. 0 hCOQ8AEPHX1NDUFS1NDUFS7DUTMKI67HAT1TXNDC9CHAF1ACIP2ADNMT1LLPHNDUFA2IMPAD1PBKCDK1SLFN9UBE2CRRM2NDUFS5RRM1CKS1BRTNDUFS8UHRF1HMGCS1POLD1
Genes (24): NDUFS7, BPNT2, NDUFS8, NDUFS1, DNMT1, PBK, CDK1, NDUFA2, RRM2, HAT1, MKI67, LLPH, DUT, RRM1, CIP2A, COQ8A, UHRF1, UBE2C, TXNDC9, NDUFS5, CHAF1A, POLD1, HMGCS1, EPHX1
